Paper: PMC4353705
Gene lists read by software from the paper's tables and supplementary files (Rummagene). Names were converted to human gene symbols, whatever the organism studied; row order is not kept.

Column: pone.0119066.s003.xls-Tabelle1-Gene_symbol
Caption: and analyzed mRNA expression changes using microarrays (S1B Fig.) In total, we found 116 (**S2 Table**)  List of genes regulated by EWS.(XLS)  Click here for additional data file
Genes (113): UBE3B LIN28B ENSA NEDD1 AEN TBC1D5 TMEM65 MDM2 SUV39H2 TCFL5 TNFRSF10B DCUN1D5 IDE SLC25A13 DNAJA2 TASOR2 GALNT1 TMED10 AMOT URI1 RAB21 B4GALT6 NUFIP2 LPGAT1 SCML1 SLC7A5 H1-0 AKIRIN1 CBFB MID1 GATAD2A SACS CEP170 PURB DR1 SYAP1 HYCC2 SLC25A21 BPNT2 CAMTA1 RPL27A CUL2 LRP12 ZNF711 ADAM23 FGF9 APTX SLC25A51 REEP3 SCARB1 PPP1CB DDX21 LIN7C ZFAND1 KCTD12 SLC9A7 PSIP1 POFUT3 CPNE3 PRR14L PRC1 CMPK1 DPY19L3 NIP7 ARHGAP19 ARHGAP11A NAPEPLD GNG12 SSR3 ID2 EIF2S3 SF3B3 KLHL11 RHOU CSNK1E UTRN STC2 SINHCAF KBTBD8 CCDC6 CENPK PRNP SLC16A14 APOLD1 AZIN1 EIF1AX PHF20 INSIG1 UBE2V2 NSMCE2 PNMA2 RIT1 PCGF5 SKP2 EIF3J ITPRID2 DNAJC9 UBE2D1 RPS4X CSNK1G3 SOCS6 SOX5 USP28 FLNA TMEM33 CDCA4 CEP20 TOP2A NOP2 RAP2A KCTD15 HNRNPH2 BCAT1

Column: pone.0119066.s003.xls-Tabelle2-B4GALT6
Caption: and analyzed mRNA expression changes using microarrays (S1B Fig.) In total, we found 116 (**S2 Table**)  List of genes regulated by EWS.(XLS)  Click here for additional data file
Genes (97): UBE2V2 CSNK1E SF3B3 KCTD12 KBTBD8 ENSA USP28 B4GALT6 NUFIP2 TCFL5 TMEM65 CDCA4 NIP7 RAP2A KCTD15 EIF2S3 HYCC2 TMED10 SLC16A14 DDX21 UBE3B SCML1 CPNE3 FGF9 PRR14L GALNT1 DPY19L3 ZNF711 EIF3I STC2 LRP12 PRC1 BPNT2 PHF20 CMPK1 TBC1D5 CSNK1G3 LIN28B UTRN BCAT1 RAB21 RPL27A GATAD2A SINHCAF CBFB CCDC186 SOCS6 DR1 PCGF5 FLNA GNG12 EIF1AX SLC25A21 PURB DCUN1D5 NOP2 CCDC6 CUL2 PPP1CB EIF3J MID1 KLHL11 NEDD1 INSIG1 LIN7C RIT1 CEP20 RHOU TMEM33 ID2 ITPRID2 ZFAND1 RPS4X MDM2 UBE2D1 TNFRSF10B TOP2A PRNP POFUT3 SCARB1 SOX5 NAPEPLD URI1 SLC25A13 SLC7A5 SSR3 SACS SKP2 PSIP1 SLC25A51 IDE SUV39H2 DNAJA2 PNMA2 SYAP1 LPGAT1 REEP3
